Source: Rummagene, which extracts columns of genes from supplementary tables. Genes are given as human symbols even where the study used another organism, and not in the table's order.

Genes (5): CCR2, CD14, CD74, HLA-DPB1, VCAN
Column: 41467_2024_49312_MOESM6_ESM.xlsx-Marker_genes_and_modules-Unnamed_2

Genes (23): AOAH, APOE, CCL8, CD163, CLEC4A, CLEC4E, CYBB, DAB2, EMP3, F13A1, FOLR2, IFI27L2, IFITM2, KRIT1, LYVE1, LYZ, MNDA, MS4A6A, MS4A7, MSR1, PF4, TGFBI, TREM2
Column: 41467_2024_49312_MOESM6_ESM.xlsx-Marker_genes_and_modules-Unnamed_12

Genes (80): ABCA1, ACSL1, ANXA2, AP1B1, APOC1, APOE, ASAH1, C1QA, C1QB, C1QC, CCL2, CCL3, CCL4, CD163, CD68, CD74, CD81, CD83, CD9, CDKN1A, CEBPA, CPM, CSF1R, CST3, CTSB, CTSD, CTSL, CTSZ, CX3CR1, DPYD, EGR2, EGR3, FCGR2A, FCGR3A, FCGRT, FTH1, FTL, GPNMB, GRN, HGF, HLA-DPA1, HLA-DPB1, HLA-DRA, HLA-DRB1, IL18, IL1B, IRF8, ITGAV, LGALS1, LIPA, LPL, LYZ, MARCKS, MBP, MERTK, MSR1, NFKBIA, NUPR1, P2RY12, P2RY13, PADI2, PLA2G7, PLD3, PLP1, PPARG, PPT1, PSAP, RUNX1, SERPINE1, SLC2A5, SOD1, SPI1, SPP1, ST18, TGFBR2, TIMP2, TMEM119, TREM2, TYROBP, VIM
Column: 41467_2024_49312_MOESM6_ESM.xlsx-Marker_genes_and_modules-Unnamed_14

Genes (68): ADAMTS1, ADGRG1, ARHGAP5, ARSB, ASPH, ATP6V0A2, BASP1, BIN1, BRD2, CD33, CMTM6, CSF3R, CST3, CTSF, CX3CR1, DAGLB, DTX4, EEIG2, ELMO1, ENTPD1, F11R, FCRL2, FMNL3, FRMD4A, FSCN1, GEM, GLUL, GNA15, GOLM1, GPR155, GPR34, HERPUD1, HEXB, IL1A, INPP5D, ITGB5, KCNK6, LDHB, LHFPL2, MTCL2, NFKBIA, OLFML3, P2RY12, P2RY13, PDE3B, QKI, RASAL3, RGS1, RTN4RL1, SALL1, SELPLG, SERPINE2, SIGLEC6, SIPA1, SLC29A3, SLC2A5, SMAD7, SMAP2, SNX18, SPARC, SPATA13, SRGAP2B, SRGAP2C, TANC2, TGFBR1, TMEM119, TREM2, WSB1
Column: 41467_2024_49312_MOESM6_ESM.xlsx-Supplementary_figures-Modules_gene_sets_from_previously_published_articles_to_distinguish_CAM_microglia_and_monocytes

Genes (16): BHLHE41, CST3, CTSL, GPR34, HEXB, LGMN, OLFML3, P2RY12, P2RY13, SALL1, SELPLG, SERPINE2, SLC2A5, SPARC, TMEM119, TREM2
Column: 41467_2024_49312_MOESM6_ESM.xlsx-Supplementary_figures-Unnamed_3

Genes (5): CD163, LYVE1, MRC1, MS4A7, STAB1
Column: 41467_2024_49312_MOESM6_ESM.xlsx-Supplementary_figures-Unnamed_5

Genes (18): ANKH, APOE, AXL, CCL14, CCL15, CCL23, CD63, CD9, CLEC7A, CSF1, CTSB, CTSD, CTSZ, IGF1, ITGAX, SPP1, TREM2, TYROBP
Column: 41467_2024_49312_MOESM6_ESM.xlsx-Supplementary_figures-Unnamed_7

Genes (5): CCR2, CLEC12A, FCN1, PLAC8, S100A9
Column: 41467_2024_49312_MOESM6_ESM.xlsx-Supplementary_figures-Unnamed_8

Genes (11): ARHGAP22, CX3CR1, FRMD4A, IPCEF1, KCNQ3, MUC5B, NAV3, P2RY12, ST6GAL1, ST6GALNAC3, SYNDIG1
Column: 41467_2024_49312_MOESM7_ESM.xlsx-DGE_all_clusters-Differential_gene_expression_DGE_of_all_clusters

Genes (42): ACSL1, APOC1, APOE, ASAH1, B2M, CD14, CD163, CD63, CD68, CTSD, CXCR4, DUSP1, EIF1, FCGR2A, FTH1, FTL, GAPDH, GLUL, GNA13, HIF1A, HLA-A, HLA-B, HLA-C, HLA-DRA, HLA-DRB1, HSP90AA1, HSP90AB1, HSPA8, HSPB1, HSPD1, HSPE1, HSPH1, LDHA, NAMPT, P4HA1, PGK1, PSAP, RGS1, SDCBP, SRGN, TPI1, UBC
Column: 41467_2024_49312_MOESM7_ESM.xlsx-DGE_all_clusters-Unnamed_7

Genes (16): APOE, C1QA, C1QB, C1QC, CD14, CD63, CD68, CST3, CYBA, FOLR2, GPR34, HLA-DRB1, ITM2B, MS4A4A, MUC7, VSIG4
Column: 41467_2024_49312_MOESM7_ESM.xlsx-DGE_all_clusters-Unnamed_14

Genes (33): AIF1, APOC2, B2M, C1QA, C1QB, C1QC, CEBPD, DDIT4, FCGR3A, FPR1, HAMP, LY96, PPA1, RPL12, RPL23, RPL23A, RPL26, RPL27A, RPL31, RPL34, RPL7, RPLP1, RPS25, RPS26, RPS6, RPS8, SERPINF1, SLC2A3, TMEM176B, TMIGD3, TMSB10, TMSB4X, UQCRB
Column: 41467_2024_49312_MOESM7_ESM.xlsx-DGE_all_clusters-Unnamed_28

Genes (32): ABCA1, APOC1, ASAH1, ATG7, CAPG, CD9, CPM, CTSD, DNAAF9, FMN1, FNIP2, GPNMB, IQGAP2, KCNMA1, LGALS1, LGALS3, MAFB, MAN1A1, MERTK, MITF, MYO1E, NHSL1, NPL, NUPR1, PLD3, PRKCE, PTPRG, RNF13, SAMD4A, SERPINE1, STARD13, ZNF804A
Column: 41467_2024_49312_MOESM7_ESM.xlsx-DGE_all_clusters-Unnamed_42

Genes (5): HSPA1A, HSPA1B, PTPRE, SIPA1L1, ST6GALNAC3
Column: 41467_2024_49312_MOESM7_ESM.xlsx-DGE_all_clusters-Unnamed_49

Genes (23): ACTB, APOC1, APOC2, APOE, CAPG, CD63, CD9, CTSD, DBI, FCGR1A, FTL, GLDN, LGALS1, LIMS1, LIPA, MYO1E, OLR1, PTPRG, SCIN, SPP1, TREM2, TUBA1B, VSIG4
Column: 41467_2024_49312_MOESM7_ESM.xlsx-DGE_all_clusters-Unnamed_56

Genes (31): APOC2, ARID5B, C5AR1, CD83, CEBPD, CREM, CXCR4, DUSP1, ELL2, FOS, FPR1, FTH1, GK, GNA13, HIF1A, JUNB, MALT1, MT2A, OLR1, PADI2, RAMP1, RAPGEF1, RGS1, SAT1, SGK1, SIPA1L1, SPP1, SRGN, TREM2, ZFP36, ZNF331
Column: 41467_2024_49312_MOESM7_ESM.xlsx-DGE_all_clusters-Unnamed_63

Genes (7): ARHGAP15, CD163, FCHSD2, FYB1, HDAC9, MS4A6A, SLC9A9
Column: 41467_2024_49312_MOESM7_ESM.xlsx-DGE_all_clusters-Unnamed_70

Genes (65): AIF1, ATP5F1E, EEF1A1, EIF1, FAU, FTH1, FTL, GAPDH, LGALS1, MIF, MT2A, NACA, PTMA, RPL10, RPL11, RPL12, RPL14, RPL18A, RPL19, RPL22, RPL23A, RPL24, RPL26, RPL27, RPL27A, RPL29, RPL30, RPL31, RPL32, RPL34, RPL35, RPL35A, RPL36, RPL36A, RPL36AL, RPL37, RPL37A, RPL38, RPL39, RPL41, RPL6, RPL8, RPLP1, RPLP2, RPS11, RPS12, RPS13, RPS15, RPS18, RPS21, RPS23, RPS24, RPS25, RPS26, RPS27, RPS27A, RPS3A, RPS4X, RPS6, RPS7, RPS8, TMSB10, TMSB4X, TPT1, YBX1
Column: 41467_2024_49312_MOESM7_ESM.xlsx-DGE_all_clusters-Unnamed_77

Genes (23): ARHGAP26, CELF2, CSGALNACT1, DISC1, ELMO1, ETV6, FHIT, FKBP5, FOXP1, FRMD4A, HS3ST4, ITPR2, KCNMA1, LDLRAD4, PALD1, PELI1, PICALM, PTPRC, SLC9A9, SRGAP2, SSH2, ST6GAL1, TBC1D5
Column: 41467_2024_49312_MOESM7_ESM.xlsx-DGE_all_clusters-Unnamed_84

Genes (77): ACSL1, ANKRD37, ATP1B3, BASP1, BCAT1, BNIP3L, BTG1, C5AR1, C9orf72, CD83, CEBPD, CEMIP2, CHD1, CREM, CXCR4, CYRIA, DDIT4, DUSP1, ELL2, EPB41L3, ERO1A, FAM110B, FAM13A, FOS, FTH1, GK, GLUL, GNA13, GPR183, HIF1A, HSP90AA1, HSPA1A, HSPA1B, HSPH1, JUNB, MALT1, MAN2A1, MB21D2, MGAT1, MT2A, NAMPT, NFE2L2, P4HA1, PADI2, PAPOLG, PDE8A, PFKFB3, PGK1, PLAUR, PLSCR1, PPP1CB, RANBP2, RAPGEF1, REL, RGS1, RGS2, RIPK2, RNF144B, RNMT, SAT1, SDCBP, SGK1, SIPA1L1, SLC11A1, SLC2A3, SLC7A5, SOD2, SRGN, SYTL3, TFRC, THEMIS2, TNFRSF1B, UBC, UBXN2B, VEGFA, ZFP36, ZNF331
Column: 41467_2024_49312_MOESM7_ESM.xlsx-DGE_all_clusters-Unnamed_91

Genes (19): A2M, APBB1IP, ARHGAP22, BHLHE41, EPB41L2, FYB1, GPR34, HDAC9, HLA-DRB5, IL6ST, IPCEF1, LHFPL2, P2RY12, SH3RF3, SHTN1, SPRED1, ST6GAL1, SYNDIG1, TUBA1B
Column: 41467_2024_49312_MOESM7_ESM.xlsx-DGE_all_clusters-Unnamed_98

Genes (90): ABHD3, ACSL1, ANKRD37, APP, ATP13A3, ATP2C1, ATP6V0A1, B3GNT5, BAG3, BCAS2, BNIP3L, CACYBP, CD83, CHORDC1, CHSY1, CLK1, COPA, CXCR4, DDIT4, DNAJA1, DNAJA4, DNAJB1, DNAJB6, DUSP1, ELL2, ELOVL5, FAM13A, FAM149A, FKBP4, FXR1, GATM, GLUL, GNA13, GPBP1, HERC4, HIBCH, HIF1A, HMOX1, HSP90AA1, HSP90AB1, HSPA1A, HSPA1B, HSPA4, HSPA6, HSPB1, HSPD1, HSPE1, HSPH1, IER5, IFRD1, KLHL6, MBNL2, MOB4, MSN, NAA16, NAMPT, NEDD4L, NFAT5, NOP58, P4HA1, PADI2, PDE8A, PDK3, PGK1, PPP1R15A, PTGES3, PTPRM, RANBP2, RAPGEF1, REL, RIPK2, RNF144B, RNMT, SERPINH1, SESN3, SLC25A37, SLC2A3, SLC7A5, SNAP23, SOD2, ST13, STIP1, TCP1, TRA2B, UBC, UBE2F, USPL1, UTY, WAC, ZC3HAV1
Column: 41467_2024_49312_MOESM7_ESM.xlsx-DGE_all_clusters-Unnamed_105

Genes (104): ACTB, ACTG1, AIF1, ALOX5AP, APOC1, APOE, ATP5F1E, B2M, C1QA, C1QB, C1QC, CALM2, CD14, CD163, CD63, CD68, CD74, CFL1, CST3, CYBA, EIF1, FAU, FCER1G, GABARAP, GPR34, HLA-DPA1, HLA-DPB1, HLA-DQB1, HLA-DRA, HLA-DRB1, HLA-DRB5, HSP90B1, HSPA5, ITM2B, LST1, NPC2, P2RY12, PFN1, PTMA, RACK1, RPL10, RPL10A, RPL11, RPL12, RPL13, RPL13A, RPL14, RPL15, RPL17, RPL18, RPL18A, RPL19, RPL21, RPL23A, RPL26, RPL27A, RPL3, RPL31, RPL32, RPL34, RPL35, RPL35A, RPL36, RPL36A, RPL39, RPL41, RPL6, RPL7, RPL8, RPLP0, RPLP1, RPLP2, RPS12, RPS13, RPS14, RPS15, RPS15A, RPS17, RPS18, RPS19, RPS2, RPS23, RPS25, RPS26, RPS27, RPS27A, RPS28, RPS29, RPS3, RPS3A, RPS4X, RPS5, RPS6, RPS7, RPS8, RPS9, S100A11, TMSB10, TMSB4X, TREM2, TUBA1B, TYROBP, VSIG4, ZFP36L2
Column: 41467_2024_49312_MOESM7_ESM.xlsx-DGE_all_clusters-Unnamed_112

Genes (268): ACTB, ACTG1, AIF1, ALDOA, ALOX5AP, ANXA1, ANXA2, ANXA5, AP1S2, AP2S1, APRT, ARHGDIB, ARPC1B, ARPC2, ARPC3, ARPC4, ARPC5, ATP5F1D, ATP5F1E, ATP5MC2, ATP5MC3, ATP5ME, ATP5MF, ATP5MG, ATP5MJ, ATP5MK, ATP5PD, ATP6V1G1, B2M, BLOC1S1, BRI3, BTF3, C1orf162, CALM1, CAP1, CARD16, CD44, CFD, CFL1, CHCHD2, CKLF, CLIC1, COMMD6, CORO1A, COTL1, COX4I1, COX5B, COX6A1, COX6B1, COX6C, COX7A2, COX8A, COXFA4, CST3, CSTA, CSTB, CTSS, CYBA, DAZAP2, DYNLL1, EEF1A1, EEF1B2, EEF1D, EEF2, EFHD2, EIF1, EIF3K, ELOB, EMP3, FAU, FCER1G, FCN1, FKBP1A, FOS, FTH1, FTL, FXYD5, GABARAP, GADD45B, GAPDH, GCA, GLRX, GMFG, GNAI2, GNG5, GPSM3, GSTP1, H2AZ1, H3-3A, H3-3B, HCST, HIGD2A, HLA-A, HLA-B, HLA-C, HMGB2, HMGN2, HNRNPA1, IER2, IFI30, IFITM2, IFITM3, ITGB2, JUND, LAMTOR4, LAMTOR5, LCP1, LGALS1, LGALS3, LIMD2, LSP1, LST1, LYZ, MIF, MNDA, MRPL52, MT-ATP8, MT-CO1, MT-ND1, MT-ND4L, MT-ND5, MYL12A, MYL12B, MYL6, NACA, NCF1, NDUFA1, NDUFA13, NDUFB1, NDUFB11, NDUFB2, NEDD8, NME2, NOP10, OAZ1, OST4, PFDN5, PFN1, PGLS, POLR2L, PPDPF, PPIA, PPIB, PRDX5, PRELID1, PRR13, PSMB3, PSME1, PSME2, PTMA, PYCARD, RAB5IF, RAC2, RACK1, RHOA, RNASEK, RPL10, RPL10A, RPL11, RPL12, RPL13, RPL14, RPL17, RPL18, RPL18A, RPL19, RPL22, RPL24, RPL26, RPL27, RPL28, RPL29, RPL30, RPL32, RPL34, RPL35, RPL35A, RPL36, RPL36A, RPL36AL, RPL37, RPL38, RPL39, RPL41, RPL5, RPL6, RPL7A, RPL8, RPL9, RPLP0, RPLP1, RPLP2, RPS12, RPS13, RPS14, RPS15, RPS15A, RPS18, RPS21, RPS23, RPS24, RPS25, RPS26, RPS27, RPS27A, RPS29, RPS3, RPS3A, RPS4X, RPS5, RPS6, RPS7, RPS8, RPS9, RPSA, S100A10, S100A11, S100A4, S100A6, S100A8, S100A9, SAMHD1, SEC61B, SEC61G, SERF2, SERP1, SERPINA1, SERPINB1, SH3BGRL3, SLC25A5, SLC25A6, SPI1, SRP14, SSR4, SUB1, SUMO2, TALDO1, TIMP1, TKT, TMA7, TMEM258, TMSB10, TMSB4X, TOMM7, TPI1, TPM3, TPT1, TRAPPC1, TRAPPC5, TSPO, TUBA1A, TXN, TXNIP, TYMP, TYROBP, UBA52, UBL5, UQCR10, UQCR11, UQCRH, UQCRQ, VAMP8, VCAN, VIM, WDR83OS, YBX1, YWHAB, ZYX
Column: 41467_2024_49312_MOESM7_ESM.xlsx-DGE_all_clusters-Unnamed_119

Genes (117): A2M, ABCC4, ABR, ADAM28, AKT3, ANKRD44, APOC2, APOE, ARHGAP12, ARHGAP15, ARHGAP22, ARHGAP24, ARID1B, ATP2C1, ATP8B4, AUTS2, BHLHE41, BMP2K, BNC2, C1QB, C1QC, C3, CELF2, CHD9, CHST11, CSF2RA, CSGALNACT1, CTTNBP2, CYFIP1, DDIT4, DIAPH2, DISC1, DOCK10, DOCK4, DOCK8, DSCAM, DST, ELL2, ELMO1, EPB41L2, FAM13A, FAM149A, FCHSD2, FER, FGD4, FHIT, FMNL2, FOXN3, FRMD4A, GNAQ, GNG7, GPR34, HDAC9, HS3ST4, HSPH1, IL6ST, IMMP2L, INPP5D, ITPR2, KCNMA1, KCNQ3, LDLRAD4, LHFPL2, LPAR6, LPCAT2, LRCH1, LRMDA, MAML2, MAML3, MAP4K4, MCF2L2, MED13L, MEF2A, MEF2C, MSR1, MTHFD1L, N4BP2L2, NAV3, NHSL1, OLR1, OXR1, P2RY12, P4HA1, PADI2, PDE3B, PDE4B, PLXDC2, QKI, RAPGEF1, RASAL2, RERE, RGS1, SDCCAG8, SDK1, SFMBT2, SLC1A3, SLC8A1, SLC9A9, SORL1, SPIDR, SPP1, SRGAP2, SRGAP2B, SSBP2, SSH2, ST6GAL1, ST6GALNAC3, STAG1, SYNDIG1, TANC2, TBC1D22A, TBC1D5, TCF12, TCF4, UBE2E2, ZBTB20, ZFHX3
Column: 41467_2024_49312_MOESM7_ESM.xlsx-DGE_all_clusters-Unnamed_126

Genes (374): ACTB, ACTG1, ADORA3, AIF1, ALG5, ALOX5AP, ANXA5, APOC1, APOE, APRT, ARF1, ARF4, ARHGDIA, ARHGDIB, ARL6IP1, ARPC2, ARPC3, ARPC5, ATP5F1E, ATP5MC1, ATP5MC3, ATP5MF, ATP5MK, ATP6AP2, ATP6V0B, ATP6V0C, ATP6V0E1, ATP6V1G1, B2M, BANF1, BST2, BTF3, C1QA, C1QB, C1QBP, C1QC, C1orf162, C3AR1, CALM2, CALR, CANX, CAP1, CAPZA2, CCT5, CCT6A, CCT8, CD14, CD163, CD164, CD63, CD68, CDK2AP2, CEBPB, CFL1, CHCHD10, CHCHD2, CISD2, CLIC1, COPE, CORO1A, COX4I1, COX6A1, COX7A2, COX7B, COX8A, COXFA4, CRELD2, CST3, CTSB, CTSC, CTSD, CYBA, CYC1, CYCS, DAD1, DDOST, DDX18, DDX21, DERL2, DNAJB11, DNAJB9, DNAJC3, DYNLL1, EBI3, EDF1, EEF1A1, EEF1B2, EEF1D, EEF1G, EIF1, EIF1AX, EIF2S2, EIF3I, EIF4A1, EIF4EBP1, EIF5A, EIF5B, ELOB, EMP3, ENO1, ERH, ERP44, FAU, FCER1G, FCGR1A, FCGR3A, FCGRT, FKBP1A, FKBP2, FKBP5, FPR1, FTH1, FTL, GADD45GIP1, GAPDH, GCA, GHITM, GNG10, GNL3, GPR34, GPR65, GSTP1, H2AZ1, H3-3B, HCST, HERPUD1, HLA-A, HLA-C, HLA-DPA1, HLA-DRA, HLA-DRB1, HNRNPA1, HNRNPF, HSP90AB1, HSP90B1, HSPA5, HSPA8, HSPD1, IFI30, IFITM2, IFITM3, ILF2, JTB, KDELR2, KRTCAP2, LAMTOR5, LAP3, LAPTM4A, LAPTM5, LARS1, LCP1, LDHA, LDHB, LMAN1, LMAN2, MANF, MIF, MLEC, MORF4L1, MORF4L2, MRPL3, MS4A4A, MTHFD2, MYDGF, MYL12A, MYL12B, MYL6, NANS, NARS1, NDUFA1, NDUFA11, NDUFA13, NDUFA3, NDUFAB1, NDUFAF3, NDUFB2, NEDD8, NHP2, NINJ1, NME1, NME2, NOP10, NPC2, NPM1, NUCB2, NUCLEOLIN, OAZ1, OS9, OST4, OSTC, P4HB, PA2G4, PARK7, PDIA3, PDIA4, PDIA6, PFN1, PGK1, PHB1, PHPT1, PLTP, POLR2L, PPIB, PPP1CA, PRDX1, PRDX5, PRELID1, PRR13, PSMA2, PSMA4, PSMA6, PSMA7, PSMB3, PSMB6, PSMC4, PSMD8, PSME1, PSME2, PTMA, RAB5C, RACK1, RAN, RANBP1, RNH1, RPL10, RPL10A, RPL11, RPL12, RPL13, RPL13A, RPL14, RPL15, RPL17, RPL18, RPL18A, RPL19, RPL21, RPL22, RPL23A, RPL26, RPL27, RPL27A, RPL28, RPL29, RPL3, RPL30, RPL31, RPL32, RPL34, RPL35, RPL35A, RPL36, RPL36A, RPL37, RPL37A, RPL38, RPL39, RPL4, RPL41, RPL5, RPL6, RPL7, RPL7A, RPL8, RPL9, RPLP0, RPLP1, RPLP2, RPN1, RPN2, RPS10, RPS11, RPS12, RPS13, RPS14, RPS15, RPS15A, RPS16, RPS17, RPS18, RPS19, RPS2, RPS20, RPS21, RPS23, RPS24, RPS25, RPS27, RPS27A, RPS29, RPS3, RPS3A, RPS4X, RPS5, RPS6, RPS7, RPS8, RPS9, RPSA, S100A11, S100A9, SDCBP, SDF2L1, SEC11C, SEC61B, SEC61G, SEC62, SEL1L, SELENOF, SELENOK, SELENOS, SELENOT, SERF2, SERP1, SERPINA1, SET, SH3BGRL3, SKP1, SLC16A3, SLC1A5, SLC25A5, SLC3A2, SLIRP, SNRPB2, SNRPD1, SNRPE, SNRPG, SNU13, SNX3, SPCS1, SPCS2, SPCS3, SRM, SRP14, SRSF9, SSB, SSR1, SSR2, SSR3, SSR4, STOM, TMBIM4, TMBIM6, TMCO1, TMED10, TMED2, TMED9, TMEM176B, TMEM258, TMEM50B, TNFSF13, TOMM6, TPI1, TPM3, TRAM1, TRMT112, TSPO, TUBA1B, TUBB, TYMP, TYROBP, UBA52, UBB, UBL5, UQCR11, VAMP8, VCP, VSIG4, VSIR, XBP1, XRCC6, YBX1, YWHAB, YWHAE
Column: 41467_2024_49312_MOESM7_ESM.xlsx-DGE_all_clusters-Unnamed_133

Genes (52): A2M, ADAM28, AKT3, ANKRD44, AUTS2, BMP2K, BNC2, CPVL, CSGALNACT1, CYFIP1, DIP2B, DISC1, DOCK4, DSCAM, ELL2, FAM13A, FAM149A, FRMD4A, FYB1, HS3ST4, INPP5D, ITPR2, KCNQ3, LRMDA, MAML2, MAML3, MANBA, MED13L, NAV3, NHSL1, OLR1, OXR1, PADI2, PDE3B, PDE4B, PRKAG2, RAPGEF1, RASAL2, RUNX1, SDK1, SFMBT2, SIPA1L1, SNX29, SORL1, SSBP2, ST6GAL1, SYNDIG1, TANC2, TBC1D22A, TCF4, TGFBR1, ZBTB20
Column: 41467_2024_49312_MOESM7_ESM.xlsx-DGE_all_clusters-Unnamed_140

Genes (29): AGFG1, ARHGAP18, CD14, CD163, DPYD, EPS15, F13A1, FCHSD2, FMN1, FOLR2, HSP90B1, HSPA5, IQGAP2, LYVE1, MAN1A1, MRC1, MS4A4A, MS4A6A, NAMPT, PLTP, RASA2, RBMS1, RGL1, SELENOP, SLC9A9, STAB1, STARD13, TRPS1, VSIG4
Column: 41467_2024_49312_MOESM7_ESM.xlsx-DGE_all_clusters-Unnamed_147

Genes (24): ANKRD44, APBB1IP, APOC2, C3, CYFIP1, DOCK8, DSCAM, FAM149A, FRMD4A, HS3ST4, IPCEF1, KCNQ3, NAV3, OLR1, OXR1, P2RY12, PADI2, RAPGEF1, RASAL2, SDK1, SORL1, SPP1, ST6GAL1, SYNDIG1
Column: 41467_2024_49312_MOESM7_ESM.xlsx-DGE_all_clusters-Unnamed_154

Genes (262): ACTB, ACTG1, AIF1, ALDOA, ANXA1, ANXA2, ANXA5, AP1S2, AP2S1, APRT, ARF5, ARF6, ARHGDIB, ARPC1B, ARPC2, ARPC3, ATP5F1D, ATP5F1E, ATP5MC2, ATP5MC3, ATP5MG, B2M, BRK1, BTF3, C1orf162, CALHM6, CALM2, CD1C, CD302, CD37, CD74, CDK2AP1, CFL1, CHCHD2, CKLF, CLEC10A, CLIC1, CNBP, COMMD6, CORO1A, COTL1, COX4I1, COX5B, COX6B1, COX7C, COX8A, COXFA4, CRTAP, CST3, CTSH, CYBA, EDF1, EEF1A1, EEF1B2, EEF1D, EEF1G, EEF2, EIF1, EIF3F, EIF3G, EIF3K, EIF3L, EMP3, ERP29, FAU, FCER1A, FCER1G, FCGR2B, FCGRT, FGL2, FOS, FTH1, FXYD5, GABARAP, GABARAPL2, GAPDH, GDI2, GLIPR1, GNAI2, GNG5, GRN, GSTP1, H3-3A, H3-3B, H4C3, HCST, HIGD2A, HINT1, HLA-B, HLA-C, HLA-DMA, HLA-DMB, HLA-DPA1, HLA-DPB1, HLA-DQA1, HLA-DQB1, HLA-DRA, HLA-DRB1, HLA-DRB5, HMGN1, HMGN2, HNRNPA1, HSPA8, IER2, IFI30, IFITM2, IFITM3, IGSF6, JUND, LGALS1, LIMD2, LSP1, LYZ, MS4A6A, MT-ATP8, MT-ND4L, MYL12A, MYL12B, MYL6, MZT2B, NACA, NAPSA, NDUFB1, NME2, NPC2, NPM1, OAZ1, OST4, PABPC1, PFDN5, PFN1, PLD4, PNRC1, PPDPF, PPIA, PPIB, PRCP, PRELID1, PSMB9, PSME1, PTMA, PYCARD, RAB32, RAC2, RACK1, RBM3, RHOA, RNASE6, RNASEK, RNH1, RPL10, RPL10A, RPL11, RPL12, RPL13, RPL14, RPL15, RPL17, RPL18, RPL18A, RPL19, RPL21, RPL22, RPL23, RPL23A, RPL24, RPL26, RPL27, RPL27A, RPL28, RPL29, RPL3, RPL30, RPL32, RPL34, RPL35, RPL35A, RPL36, RPL36A, RPL36AL, RPL37, RPL37A, RPL38, RPL39, RPL4, RPL41, RPL5, RPL6, RPL7A, RPL8, RPL9, RPLP0, RPLP1, RPLP2, RPS10, RPS11, RPS12, RPS13, RPS14, RPS15, RPS15A, RPS16, RPS18, RPS19, RPS2, RPS21, RPS23, RPS24, RPS25, RPS26, RPS27, RPS27A, RPS28, RPS29, RPS3, RPS3A, RPS4X, RPS5, RPS6, RPS7, RPS8, RPS9, RPSA, S100A10, S100A11, S100A4, S100A6, SAMHD1, SEC11A, SERP1, SH3BGRL3, SLC25A3, SLC25A5, SLC25A6, SMDT1, SNRPD2, SPI1, SPINT2, SRP14, SSR4, SUB1, SUMO2, TAGLN2, TIMP1, TMA7, TMEM14C, TMEM258, TMSB10, TOMM7, TPM3, TPT1, TUBA1A, TUBA1B, TYROBP, UBA52, UQCRH, VAMP8, VIM, YBX1, YWHAB, YWHAH, ZYX
Column: 41467_2024_49312_MOESM7_ESM.xlsx-DGE_all_clusters-Unnamed_161

Paper: PMC11169395 (part 1 of 2)
